Source: Rummagene, which extracts columns of genes from supplementary tables. Genes are given as human symbols even where the study used another organism, and not in the table's order.

Genes (16): ACLY AKAP13 ANKRD26 ARID1A ASIC2 CHUK CNP CPS1 DNAJC7 HYDIN KLHL25 NCOR2 NELL1 ODAD4 VAC14 VPS45
Column: EVA-14-1540-s001.docx-3-Gene_title
Caption: to assure a stricter stopping criterion and avoid convergence at a local minimum (Figure **S11**)  Supplementary Material  Click here for additional data file

Paper: PMC8210801
